Paper: PMC10951455
Source: Rummagene, which extracts columns of genes from supplementary tables. Genes are given as human symbols even where the study used another organism, and not in the table's order.

Column: mmc3.xlsx-HPPA_C1vsDMEM-Unnamed_0
Genes (401): ATRX, IDH1, KIF5B, PDZD2, FIGN, RGS17, LHFPL2, RNF141, SERF1A, MYLK, ZNF644, KLF4, YTHDF2, CTDSPL, COL8A2, SESN3, NAA15, ITM2B, MINDY2, ETV6, ITGAV, PTAR1, CDH11, HACD2, SNAPC1, RASAL2, CADM1, NEK2, MORC3, GOLGA4, BCLAF3, NEFM, CEPT1, NSF, FRY, SGMS1, HYCC2, BTBD7, KLHL14, UBE2W, MEF2C, CPEB3, PIKFYVE, EDEM1, XPO1, ZFC3H1, BCL11B, MYCBP2, VGLL4, BMP2, OTUD3, TNPO1, DCAF6, SUN1, UBE2Z, H6PD, BTG2, ITPR1, NDUFA10, ESR1, IGF1R, CDR2, SLC17A6, OGT, E2F3, BTC, NEFH, GRAMD2B, SLC12A5, ATP10A, TEAD1, JOSD1, TMF1, HIPK3, YWHAZ, HAND2, FXR1, MED13L, GNS, UBE2J1, PDLIM5, MAN2A1, TENT4B, CNEP1R1, TOB1, ITGA6, CPEB4, ANKHD1, NCOA1, CLASP1, SERTAD3, YBX1, PHF2, USP28, PCDH11Y, PIK3C2A, PPP2CA, SOX4, SOCS5, USP47, PIK3R3, TMEM87A, KLHDC10, SOS1, SMAD5, ADRB1, SH3GLB1, MBNL3, SPACA1, FZD10, KMT5B, KLF2, ADAM12, NANOS1, UGP2, TSPAN2, IQGAP2, GCSAM, COL1A2, SNN, ZNF292, DDHD1, CEP41, UBFD1, KLRD1, SLC30A1, ZDHHC21, CDC27, MEX3D, SIRAL2, PEAK1, ZNF549, CDCA7L, ZC3H12C, SYNJ1, ZNF449, RNF38, FZD8, CXADR, MIA3, FAR1, MYLIP, FNDC3B, PPP1R21, VASH2, GRIA2, MARK1, IQCK, CUL1, GABRA1, ENPP4, MYBL1, NFIA, LPGAT1, RAP1B, ABCC1, FOXO1, HERC1, ZNF12, PHTF2, CORO1C, RNF11, FGD6, REV3L, CD2AP, VPS35, DMXL1, FNIP1, DNAJB9, OGN, SRPRA, ADSS2, APPL1, TMEM170B, EP300, SLFN5, FKBP1A, CIC, FMR1, TGIF1, DNAL1, ACBD5, SH3PXD2A, SPCS3, CHD6, ARID1B, NCAM2, MYRIP, C21orf91, ARL6, CPNE3, ANKIB1, PDS5B, SLC38A2, RBM27, TSLIG3B, SOCS6, CCDC59, CEP120, RIC1, DUSP10, YIPF4, CLDN11, EXOC5, PPCS, DDX3X, CCNJL, ZBTB10, KIFC3, GOLM2, RNF4, BCL2L11, RORA, PRKCA, RBM39, CRK, TAS2R20, FAM199X, DPP10, ROBO2, KAT2B, SLC35B4, FBXO36, PCMTD1, KBTBD8, PTGS2, FBXW7, ARMC1, GPR180, GOLGA3, ARRDC3, CCDC126, ITGA5, MYO5B, ABI2, GCC2, RBM47, MYO1B, PKDCC, STXBP4, TLK1, BSDC1, CHST7, TBL1XR1, CD69, CREBRF, PIK3CA, RAB14, MYB, USP3, TULP4, BLTP1, DUS2, SEC23A, TLR8, SLC25A32, HMGA2, VPS54, SGK3, MITF, HECW2, KPNA3, ERGIC2, CCNJ, MAP2K4, NUP50, WASL, TECRL, ITPRID2, LONRF1, RAB23, PSMF1, SMAD7, INPP5A, GFPT2, DOCK9, PCDHB6, BCAT2, FAM135A, PCDH11X, PKD2L2, PROCR, TCF12, FHIP2A, TACC2, ZNF704, PPP1R12A, CNIH1, PCDH18, CALCB, MFAP3, LMBRD2, CDKN1C, QSER1, BSN, BAZ2B, PTEN, DSTYK, ZEB2, NOTCH2NLA, KPNA2, NOVA1, PLEKHB2, CZIB, PHLPP2, NFIB, TEF, CPE, AP1AR, FLRT3, MB21D2, PAX9, PAN3, NR4A3, SERTAD2, EFR3A, PALLD, CBLN4, ANTXR1, AEBP2, C12orf76, PLEKHA1, SEC24A, HIVEP1, DNAJB12, MACIR, DPY30, MCM2, RAB12, SNX13, CELF4, MMP8, MRPL19, LATS2, HERPUD2, ANP32E, DHFR, G3BP2, PTPRK, ELK4, FOXN2, HABP4, ADAM10, KLF3, UBN1, HECTD1, MBNL1, LSM14A, CNOT6L, MAP4K3, DUSP5, TBC1D15, TRAF3, NSMAF, TMEM245, EIF4H, RSBN1, MEST, GATA3, DYRK2, FOXL1, ACVR2B, BHLHE22, HNRNPH3, FMNL2, SDC2, RBM3, GRIP1, RNF44, DKK3, KCNV1, ACOX1, GATA6, B3GALT2, UBE4A, EXT2, HAPLN1, DAB2IP, PCOLCE2, MYO5A, ILDR2, ZNF81, ADM, SGPP1, C1QTNF3, AMOTL1, IFT70A, CPEB2, TBC1D19, RAD21, WAPL, ACTC1, ATP2A2, NPTN, MARCHF1, TAOK3, TENT4A, CYFIP2, LMBR1L, ZDHHC5, CNGB1

Column: mmc3.xlsx-HPPA_C2vsDMEM-Unnamed_0
Genes (221): CEMIP, SIKE1, SIX4, RFX7, SPIN1, C9orf72, SLC38A1, HMBOX1, ZNF605, GRSF1, PHKB, CELF3, ERBB4, WWC2, ARPC5, PIP5K1B, WDR47, AFAP1L2, KCTD15, TRIM37, CREBL2, CCDC6, MIMS1, USP9X, PGK1, SLC38A2, UBE2G1, PSMF1, EIF4G2, UPP2, HAPSTR1, CDKN2AIP, CARD10, EML4, DDHD1, TRAF6, ZNF512B, CCK, TRAPPC10, IRAK1, CADM1, SLC19A3, JAZF1, ZNF148, FBXW2, GOSR1, NUMB, CCDC117, PPP1R11, LFNG, FAM171A1, CCNJ, NEMP1, POFUT2, RABGAP1, CD80, TMEM120B, SLC10A3, LCOR, SVIL, ZFAND5, YWHAB, HMG20A, CUL4B, SNRNP27, LRRTM2, IGF2R, SRSF1, KCMF1, DNPEP, SLC2A3, INTS2, FZD1, NF2, ZNRF3, TEAD1, SH3GL2, MTA2, PTPRA, ST7L, TOX, PID1, RCAN1, PRMT3, SERTAD2, APPL1, TMEM216, PMAIP1, ACKR2, IST1, QKI, ZDHHC17, BCL11A, COPS8, MMP16, ZNF652, CELF2, DTNA, ERLEC1, PRX, SARAF, BZW1, TANC2, RARB, MYBL1, ROBO1, NRP2, ZNF649, PTAR1, PTPRD, SCN3B, DIO2, TMX1, MRS2, SLC39A1, TAF9B, CASK, CLASP2, PLSCR4, TSPYL1, SPOPL, KPNA6, SEPTIN14, CDON, GALNT10, AUTS2, LANCL1, ABL2, MYO6, ZNF253, TCF20, CAMSAP1, TMT1A, UBE2W, USP3, SLITRK3, YES1, MARCHF6, LRP2, ARMC8, TGIF1, PHOX2B, SORT1, KMT2D, SRSF6, HNRNPD, FAM169A, SETD2, LIN7C, ZNRF2, SLC18A1, ONECUT2, PRKCE, RIMS2, TDRKH, PHF20L1, MOB1B, PTGS2, XIAP, FBXO28, BTG2, MARK1, ZNF506, ARF6, HIPK1, SAMD8, KDM2B, CLCN6, SMAD4, USP47, ZNF367, FBXO3, ESYT2, SEC23IP, ST13, NOVA1, ELAVL1, TBC1D20, ZDHHC13, MYO5A, GRID1, NRAS, MED1, VASN, STC1, CADM2, LRRC15, IGSF1, SIAH2, ZBTB2, NSL1, STRBP, CDS1, SLC16A14, CDC14A, ZNF532, RAB8B, POU3F2, SYT1, RHOBTB3, FRYL, DLGAP2, INO80D, ITCH, STAG2, MYT1, DNAJC12, GMFB, ARK2N, AMPH, PTGFRN, TIMELESS, KLF7, UBR5, GDNF, CALHM5, DCAF12, NFAT5, SESN3, RUNX1T1, BCORL1

Column: mmc3.xlsx-HPPA_C2vsHPPA_C1-Unnamed_0
Genes (405): ITCH, PPP1R11, ADM, SRSF1, ARMC8, PAX9, IQGAP2, CASK, SIKE1, TMEM120B, UBR5, BAZ2B, PRKCE, SNN, REV3L, PHOX2B, ZBTB2, ACKR2, ITGAV, NSMAF, SPOPL, ZNF148, CCK, CLDN11, TEF, DCAF12, SOX4, CDON, CARD10, NPTN, E2F3, UBE2G1, TMT1A, NOVA1, G3BP2, LFNG, PLEKHB2, ZNF506, KBTBD8, PTAR1, COPS8, SUN1, RAD21, CDCA7L, SLC25A32, SLC17A6, ZNF652, GOLGA3, FRY, ITGA6, LIN7C, MAN2A1, LMBR1L, APPL1, ZNF649, ZFC3H1, MOB1B, CEMIP, TOB1, ROBO2, LHFPL2, TIMELESS, RABGAP1, ZNF253, ACOX1, MAP2K4, RBM47, SOCS5, PIP5K1B, ERBB4, SLC19A3, BSDC1, ROBO1, PALLD, HIPK1, UBE2W, ITGA5, RGS17, VPS54, PCOLCE2, LRRC15, RCAN1, FNIP1, INTS2, TULP4, ADRB1, DUS2, RAB8B, SCN3B, MIMS1, ARPC5, ITPR1, MARK1, KMT2D, HNRNPD, GFPT2, MRS2, ZNF512B, FRYL, C21orf91, MORC3, PLSCR4, RUNX1T1, NEFM, TRAF3, RAB14, HMG20A, SERTAD2, DOCK9, SNAPC1, TMEM216, CCNJL, SNRNP27, SLC16A14, UGP2, EFR3A, TOX, RARB, YIPF4, CD80, TGIF1, TAF9B, PCDH11X, BCL2L11, PRX, DSTYK, GDNF, ANP32E, TMF1, ABL2, FXR1, MYO1B, SIAH2, SLITRK3, SGK3, DDX3X, ARK2N, GPR180, TENT4A, FBXO28, IGF2R, ZNRF3, RNF4, EML4, ZNRF2, CDC14A, ZDHHC13, INO80D, PHKB, BCORL1, PKDCC, PLEKHA1, NRAS, CPEB4, CLCN6, NSF, DMXL1, B3GALT2, SGPP1, FBXO3, DNAJB12, JOSD1, PGK1, CCDC117, FAM135A, ITM2B, PEAK1, GALNT10, TCF20, CLASP2, TRAF6, DUSP10, FAM169A, AUTS2, GMFB, MARCHF6, BZW1, CBLN4, FZD10, KAT2B, RIMS2, ACTC1, TRAPPC10, DLGAP2, CDKN1C, STAG2, IGSF1, OTUD3, ARF6, YES1, EDEM1, RNF44, QKI, STC1, SRSF6, ESYT2, CHST7, TBC1D20, XIAP, SETD2, DDHD1, NFIA, SIX4, TMX1, PPCS, BLTP1, DNAJC12, SLC12A5, LRP2, ATRX, QSER1, SAMD8, CEP41, RAB23, ELAVL1, PMAIP1, MYO5A, POU3F2, ERGIC2, KPNA6, HERPUD2, CCNJ, DNAJB9, PTGS2, MMP16, ZNF367, CDS1, CELF3, KLF2, CPEB2, PRMT3, IDH1, PHTF2, SH3PXD2A, NFAT5, CIC, HYCC2, SLC38A2, TRIM37, PDS5B, GRID1, NUMB, LANCL1, CNIH1, SYT1, FBXW2, JAZF1, SVIL, C9orf72, BSN, FZD1, PTGFRN, USP47, KCMF1, HAND2, KDM2B, GRAMD2B, ST13, MTA2, LRRTM2, HAPSTR1, SLC18A1, PTEN, ANKIB1, SEC23IP, PSMF1, TSPYL1, SLC38A1, DTNA, KLF4, CELF2, KLF7, MIA3, USP28, GRSF1, ARMC1, NSL1, RAP1B, YWHAB, DUSP5, ZDHHC17, EIF4G2, DCAF6, AMPH, CD2AP, CD69, GOSR1, USP3, IRAK1, ATP2A2, ZEB2, WASL, ARRDC3, SDC2, HIPK3, VASN, ADAM10, SRPRA, SEPTIN14, RSBN1, RNF141, TBL1XR1, SESN3, BTG2, HIVEP1, NFIB, SMAD7, DYRK2, PID1, LCOR, RFX7, PHLPP2, PTPRK, DAB2IP, FNDC3B, GOLGA4, CADM2, CALHM5, PIK3R3, FMR1, RIC1, COL1A2, CCDC6, MYT1, PTPRD, SLC10A3, MYO6, ZNF605, AFAP1L2, ITPRID2, TDRKH, PIKFYVE, KMT5B, TENT4B, WDR47, FAM171A1, KLHDC10, MED1, SPIN1, DIO2, ONECUT2, SMAD4, UPP2, CDC27, SNX13, CDKN2AIP, ST7L, WWC2, PPP1R12A, FBXW7, DPP10, SORT1, SLC39A1, TACC2, POFUT2, NRP2, ZDHHC5, BCL11A, CNEP1R1, FAR1, SARAF, EXOC5, CUL4B, CADM1, USP9X, ZNF532, CAMSAP1, SERTAD3, MYLIP, AP1AR, KLHL14, PTPRA, DNPEP, TANC2, NF2, IST1, UBE2Z, SYNJ1, PCMTD1, TMEM87A, BCAT2, KIF5B, RHOBTB3, CREBL2, SH3GL2, STRBP, CPEB3, MYBL1, NEMP1, RNF38, KCTD15, PCDH11Y, PHF20L1, HMBOX1, SLC2A3, LATS2, DKK3, ZFAND5, PDZD2, BCL11B, FOXN2, MYCBP2, TEAD1, ERLEC1, NEFH

Column: mmc3.xlsx-PAC_C1vsDMEM-Unnamed_0
Genes (403): CDC25A, MKNK2, CREBZF, CCPG1, XKR7, ATP13A3, TEAD1, FN3K, RUNX2, CYB561D1, SRF, MLLT6, OSBPL2, DBNDD2, CNPPD1, RASSF2, KIF3A, PCYT1B, SCRN1, ZNF302, CD47, CFAP263, JAG2, LCLAT1, GDI1, PIP5K1C, ARAP3, GUCA2B, ACP3, CD86, SPEN, DES, FECH, B4GALT5, ZNF594, UBTD2, FANCL, PTGFRN, PREX1, POLR2A, SESTD1, FAM120C, SULT4A1, PPP1R14C, UBE2W, DYRK1A, C9orf40, PRX, TSC22D2, ARF5, LTBP1, HUWE1, OTUD7B, ARF1, SLC6A3, GABARAPL1, SH3RF2, VPS53, BANF1, NAB2, UBTF, SECISBP2L, KIF21A, CCND2, NCAPG2, AMBRA1, EPN1, PXDC1, LIMD2, TP53INP2, GSK3B, SLC33A1, KCTD12, RUNX1, LY86, FANCC, ENSA, CASC3, NSD2, CRIP2, POU2F1, RTL6, SOX11, NF1, C6orf132, ANKRD52, TLE4, CYTH2, CD109, ZNF248, SNCB, RAB6B, SLC22A23, PIP5K1A, NME1, TRIM25, ASXL2, UNC13C, NETO1, DCBLD2, DAG1, NSL1, WTAP, CDK16, RXRA, MINK1, UBE2V1, TNFAIP2, ERI3, FXR1, PTBP2, HAPSTR1, PABPN1, NAV2, PRDM2, PIGM, YWHAB, ETV1, LRRC20, GOLGA8A, EPB41L1, ERMP1, CC2D1B, CCNG2, KMT2B, EMSY, OGFOD3, TMEM156, MMP16, PLCL2, PPARGC1A, NUDT4, RPTOR, NFIB, PDE2A, VOPP1, NEXMIF, TCF7L1, DBI, RELT, WDR77, WNK1, POLE, ZNF268, GDF11, DNAJB2, CD44, SRRM2, TFCP2L1, PAK4, EOGT, PDE7A, ITGA2, BRD4, GIT2, AGO1, DPH1, TBR1, IKBKB, SMOC1, USP48, SAMD12, MAP3K12, KIAA1549, HNRNPK, ARPP21, NCLN, KCTD20, LLGL1, RSRP1, ELF4, DCX, BRWD3, MTUS2, BCORL1, TTC28, UBQLN1, PEX5, DIP2A, MED13L, TARDBP, SEMA4F, SETD5, CLRN1, GLB1L2, PLCXD3, TNC, NRXN2, GNL3L, BCL2L2-PABPN1, GFOD1, MAPRE1, MTAP, SPATA12, ADCY6, RTL10, SMC1A, RAB3IP, ESR1, RC3H1, WDR45, PEDS1-UBE2V1, UBQLN2, RLF, PLEKHO2, HIPK2, SAMD4A, PTPRA, MIS18A, WHR1, TIMM17A, ZNF384, HNRNPUL2, PYM1, SIRT6, FXYD7, ZCCHC2, ADCY1, SLC30A6, GID4, ATF6B, CCDC47, CHEK1, NHS, RAB11A, NFIX, RAB8B, CDKN2A, ATAD2B, ZFYVE9, HNRNPUL1, ARF3, KPNA6, GATAD2B, CLINT1, ZNF324B, MECP2, SOX12, RAI1, FOSB, CBLN4, TNRC6B, HECTD1, XPO7, ERLIN1, SAMTOR, CELSR1, LARP1B, TMEM229B, ZNF740, ZNF592, CFLAR, ARHGAP29, ASH1L, GPKOW, U2SURP, GNPNAT1, SUFU, SSR1, RYBP, LAMP2, RBM39, MMGT1, DLGAP4, BTNL8, SUDS3, STAT1, KMT2A, SNX1, GFAP, CNOT6L, MSTO1, PRKACA, RGMA, SOCS4, OOEP, HDDC2, RPS6KA3, C11orf68, ZNF229, DNAJB1, CTAGE1, JPT2, PLEKHM1, USP15, WIPF2, ZFR2, MID1, IGF2BP1, VAMP2, HAS3, ACVR1B, SENP2, ADIPOR2, CYP4X1, HSPG2, KCNIP1, SH2B1, SYN1, ABTB3, ERG28, SBNO1, CDK17, SCD, BCL2, XKR6, PAX1, MCPH1, DGCR2, EXT2, MAFG, TGFBR1, OTX1, COPS7A, CSNK2B, FAM53C, UBE2E1, GIPR, ILRUN, TFDP2, LARP1, AMOT, RNF41, WBP11, KMT2D, ATP2B1, ITGA6, ZNF503, ADRA2B, STK32B, ADGRG1, RPP25, BCL2L2, DSTYK, TSPAN9, RNF138, SEMA3A, ASPH, AFF4, RNF146, SOCS2, TAF8, CAPZB, ZNF558, PDE4B, DCLK1, BNC2, LRIG1, ETS1, CAP1, PITX3, CRIM1, ATP6AP1, ZNF367, XPR1, UFM1, ARHGDIA, ASPNAT, GPR26, GOLGA8B, BEX3, AHRR, TP73, CNKSR2, RSU1, TTC1, ARTN, FZD4, IL11, UGGT1, MSLN, KLRG1, FNIP1, TNPO2, EXOC7, ABL2, ABHD13, DEFB126, PPARGC1B, PDXK, NMT1, CALU, N4BP3, ARHGEF12, POFUT2, LRRC32, SGCZ, SLC35E2B, CYTH1, TOR1A, DNMT3A, SLC16A2, ULK1, ANTXR1, MEF2C, OTUD4, MID1IP1, ARNT, LRRC8A, LPP, AMMECR1L, CDC42BPA, MED1

Column: mmc3.xlsx-DMEM_vsDMEM-Unnamed_0
Genes (610): LRRTM2, RAB8B, SCN4B, RIMS2, MRS2, ZNF229, ANKS1A, JAG2, SLC38A1, BICRAL, CDON, PIP5K1B, SNRNP27, CUL4B, HIPK2, ERAL1, XPO7, ELFN2, SOCS4, SLITRK3, RLF, RAB6B, NRXN2, SYT1, SLC18A1, SMOC1, ZNF532, SRSF6, MLLT6, CREBL2, SLC38A2, CDC42BPA, C1QTNF6, KDM2B, ADGRG1, PIK3R2, ARPP21, KIF3A, SETD2, RGS5, ADGRL1, RAVER1, UBTD2, SLC2A3, RSRP1, CEMIP, CADM1, SRSF1, RFX7, ARNT2, PMAIP1, NCAPG2, IL11, BCL2L2-PABPN1, TBC1D20, FZD4, KCMF1, CHEK1, CDK17, DCAF12, KMT2A, ETV1, SP2, SLC25A22, DERL3, PRR14L, RAB43, KMT2D, MAP1LC3A, PPP1R11, SSR1, PACSIN1, FAT2, CREBZF, CDC25A, RNF146, TFCP2L1, DCHS1, LRRC20, YES1, DNAJB1, TOX, PACS2, ATP6V0A1, ARPC5, SORT1, EXT2, CYTH2, ADCY6, EML4, TRIM62, THSD4, ARF6, GFER, HMG20A, ZCCHC2, SPEN, POFUT2, POU3F2, UNC119B, INA, YPEL3, ELAVL1, FCHSD1, ZNF148, COPS8, FAM171A1, CELF3, TRPC5, SNPH, SLC6A9, RAB1B, MED1, ZNF649, CDC14A, GATAD2B, MARCHF6, XYLT1, UBQLN2, ERLIN1, GRSF1, WIPF2, PRDM16, ZFAND5, NSL1, TMX1, SMAD4, LCLAT1, ABL1, SNX1, PTPRA, EIF5AL1, TSPYL1, STAT3, SESTD1, SCRN1, RAB11FIP4, PRMT3, SEC23IP, TMEM121B, PSMF1, KIF21B, TRAPPC10, CARD10, CLRN1, EPB41L1, N4BP3, TFDP2, SH3GL2, ASPNAT, RTL6, SLC6A19, UBE2QL1, NRAS, MAFK, SRF, DNAJC12, FNIP1, CD86, NAV2, UPP2, ZNF594, MTA2, ZNF367, TBC1D13, ZNRF2, PGPEP1, ERLEC1, ZNF503, CNNM4, INO80D, MARK1, POU2F1, CDK16, ZNF302, MECP2, CTAGE1, SAMTOR, GPR180, CDC42SE1, XKR6, CD276, SAMD12, NECTIN1, CBLN4, CFLAR, SESN3, OGFOD3, ATXN7L3, FBXO28, DGKD, PTBP2, TMEM216, RTL10, UBE2W, TRAF6, TPD52, U2SURP, RUNX1T1, HNRNPD, NEXMIF, SYNDIG1L, PGK1, SIX4, CSNK2B, SLC6A17, ZBTB2, UFM1, TAF8, AUTS2, PLPPR2, MYBL1, RARB, MIEF1, ANKS6, GFOD1, ADGRA1, AMBRA1, MTUS2, ARK2N, SPIN1, LRRC15, CTNND1, ATG7, DNPEP, MYO1C, ILRUN, DSTYK, ERBB4, WDTC1, NSD2, CLCN6, PHYHIP, INTS2, KCNIP1, CELF2, BTG2, USP47, STK35, ZFYVE9, PDXK, FOSL2, ZNF875, TMT1A, MLXIP, APPL1, SEMA3A, NAA60, EEIG1, BCL2, HAPSTR1, PYM1, NFIX, GDI1, H6PD, PTPRD, C9orf40, XIAP, NEMP1, C10orf90, PTAR1, NFAT5, NPLOC4, PRIMA1, PEA15, FAM120C, SRRM4, DIO2, TGIF1, MGLL, VPS53, UNC13C, SEPTIN9, RGMA, ZNRF3, BCORL1, AGO1, GFAP, LIMD2, PNKD, TARDBP, ZMIZ2, ATP2B1, UBR5, CASTOR2, STK4, SCUBE3, MIMS1, CAMSAP1, GOLGA8A, LPP, CCDC117, RAB11A, ATAD2B, SLC22A23, ABL2, GNPNAT1, WDR5B, DDHD1, GDNF, MAPKAPK2, CNOT2, CCK, PIP5K1A, MIS18A, KPNA6, DCLK1, CASK, DCBLD2, MKNK2, MAPK8IP3, ACVR1B, VANGL1, DBI, HECTD1, KCTD20, ETS1, WNK1, LY6E, SLC39A1, DLGAP2, FBXO3, DCAF7, SERTAD2, WDR47, RXRA, MID1IP1, UBE2G1, PHKB, FANCC, NALF2, OTX1, ZNF384, ST13, CPLX2, DIRAS1, RAB3B, ANKRD52, TSPAN9, TMEM201, IGF1R, SARAF, SLC43A2, PKNOX1, ITSN1, C6orf132, NFIB, PABPN1, NUMB, USP3, MYO6, STC1, CNKSR2, PHOX2B, ROBO1, ZNF652, ALPK3, OTUD7B, RELT, SEPTIN14, ADIPOR2, SPRY4, NRP2, GPKOW, VASN, TEAD1, MED13L, MAFG, SCN3B, KCTD12, FZD1, CFAP263, FAM169A, DCX, DNAJB2, EIF4G2, USP9X, SLC33A1, IGSF1, SLC31A1, PLCXD3, ZNF592, CACNA1C, STX1B, FBXO41, CLDN19, TTYH3, ARMC8, ARF3, TIMELESS, CYP4A11, CCND2, ST7L, STX1A, AGAP1, C9orf72, ZNF512B, LIN7C, PTGS2, NFASC, XKR7, CDKN2AIP, RPS6KA3, GNAI2, GSK3B, LRP2, SLC10A3, SIAH2, PARVA, PIP5K1C, FRYL, RSU1, CHD5, FBXW2, XPR1, CAMK2A, ZDHHC17, AMPH, CYB561D1, EXOC7, CELSR2, GRID1, RYBP, TMEM120B, JAZF1, PDPK1, UBTF, PRX, ARHGEF12, KRT6B, PEX5, TXNDC5, ACKR2, PDE7A, EMSY, SCD, KLF7, IGF2BP1, KIF21A, PID1, DMTN, ZNF740, CSF1, TTC28, WWC2, CADM2, SLIT1, AFF4, DYRK1A, LFNG, ORAI2, GNAO1, MXD4, CELSR1, LAMP2, ASH1L, TRIM37, RASSF2, RNF41, MOB1B, GOSR1, SIKE1, RCAN1, BZW1, CALHM5, DLGAP4, EHD2, MSTO1, LRRC27, YKT6, SECISBP2L, SPRN, BNC2, GMFB, WHR1, HGH1, SVIL, UNC5A, MYRF, GID4, HIPK1, CRIM1, RASL10B, KMT2B, AAK1, NHERF2, PPM1M, SYT2, DNMT3A, PITPNM2, TANC2, GALNT10, HMBOX1, IGF2R, LASP1, UBQLN1, TDRKH, NHS, MEF2C, NOS1AP, AHRR, CNOT6L, PLSCR4, GAS7, HNRNPUL2, RTN3, ELAVL3, MMP16, CCNJ, ABTB3, FIGNL2, CLASP2, RABGAP1, CYP4X1, GRM4, BRWD3, USP48, DBNDD2, NFIC, PTGFRN, UGGT1, PHF8, ZNF506, CSRNP1, DAGLA, SPOPL, LARP1B, AFAP1L2, ITCH, TNRC6B, NPTXR, TXLNA, KCTD15, TAF9B, DVL3, KCNJ6, CCPG1, PHF20L1, PPARGC1A, ENSA, RHOBTB3, MYT1, MYO5A, GSPT1, STRBP, CD80, YWHAB, SLC16A14, ZDHHC18, MICALL1, CNPPD1, GPR26, LCOR, DBNDD1, CCDC6, TSC22D2, GDF11, LANCL1, TIMM17A, LRIG1, THRB, ATF6B, NOVA1, HEG1, SLC19A3, CC2D1B, ACE, NUDT4, DDX11, ERG28, CAP1, IGF2, SENP2, SZT2, GOLGA8B, TCF20, ZNF268, PIGM, NF2, PRKCE, WBP11, SAMD8, BCL11A, STAG2, DTNA, IST1, ABHD13, ZNF605, QKI, TRIM25, ESYT2, ADCY1, VAV2, UBE2E1, JPT2, IRAK1, RNF157, HNRNPK, ZDHHC13, CDS1, TMCC2, DGCR2, FXR1, CALU, ATP13A3, ONECUT2, ZFP41, ZNF253, LUZP1, CCDC47
